Paper: PMC7251142
Source: Rummagene, which extracts columns of genes from supplementary tables. Genes are given as human symbols even where the study used another organism, and not in the table's order.

Column: fphar-11-00725.nxml--FAMILY
Caption: to be overexpressed in primary BCs and cell lines (reviewed in Lastraioli, 2018). In **Table 2**  Potassium channels expressed in primary breast cancer (BC)MK3, HLK3, HPCN3KCNH1KCNH2GIRK1, KGATASK-2, TASK2, KCNK5bKCNK6KCNK9KCNK12KCNK15mSLO1KCNN4
Genes (7): KCNK6, KCNK9, KCNH2, KCNK15, KCNN4, KCNH1, KCNK12

Column: fphar-11-00725.nxml--HGNC_name
Genes (9): KCNN4, KCNK6, KCNJ3, KCNMA1, KCNK9, KCNK12, KCNK5, KCNK15, KCNA3

Column: fphar-11-00725.nxml--Alternative_names
Genes (8): KCNK12, KCNK9, KCNH1, KCNK6, KCNN4, KCNH2, KCNK15, KCNMA1
